Gene lists read by software from the paper's tables and supplementary files (Rummagene). Names were converted to human gene symbols, whatever the organism studied; row order is not kept.

Genes (33): ANPEP, AQP4, ATP1B2, C3, CAMK2A, CD74, CDH5, CLDN5, CSF1R, CSPG4, CX3CR1, DOCK8, FLT1, GAD1, GAD2, GFAP, ITGAM, MBP, MOBP, NDRG2, NRGN, P2RY12, PDGFRA, PECAM1, PLP1, SLC17A6, SLC17A7, SLC1A2, SLC4A4, SOX9, SYT1, TM4SF1, VCAN
Column: btae549_supplementary_data.pdf-1-marker

Paper: PMC11419950
